Source: Rummagene, which extracts columns of genes from supplementary tables. Genes are given as human symbols even where the study used another organism, and not in the table's order.

Genes (16): MYL10, MYOG, MYL11, MYL1, PLAC9, TRABD2B, MYBPHL, C1QTNF6, HSPB9, ACTC1, PENK, KCNK4, HEPACAM, NKX6-1, TNNT2, SLCO4C1
Column: gkad210.nxml--Day_1_versus_0
Caption: unique for each comparison between consecutive days, is shown in Table 1. The top **2**  Top 20 significant DEGs in pairwise comparisons between different time points during in vitro chondrogenesis, ranked according to log2 fold change (LFC) values. LFC cut-off: 2.0. Gene name in bold italics have a known role during cartilage development (GO:0051216)SymbolHINTWHOXD13LOC427025HOXD12CYP3A5GAP43RGS5MMP10HOXD11UBE2R2LTNNI1AVDSPIN1LTBX5CYP24A1TNNT2GATD3AL2C1QTNF8TNNI2ACTC1

Genes (11): CYP3A5, KCNJ15, ADGRG2, C1QTNF8, FGFBP2, ADH1C, NRIP2, FAM180A, NRN1, COCH, SPTBN5
Column: gkad210.nxml--Day_3_versus_2

Genes (13): CDH13, MMP10, FAM180A, CHODL, FGFBP2, CLEC3A, PENK, SLC6A2, AQP3, COBL, IL6, SLCO4C1, C1QTNF8
Column: gkad210.nxml--Day_6_versus_4

Genes (12): SPP1, SPON2, FAM180A, RBP7, ECRG4, FABP4, CLEC3A, F10, VIT, CA2, MMP1, NGEF
Column: gkad210.nxml--Day_15_versus_10

Genes (12): SCN9A, RELN, CLEC3A, SPP1, FAM180A, ALDH1A2, HSPB9, F13A1, F10, EXTL1, TNFRSF11B, SPON2
Column: gkad210.nxml--Unnamed_8

Genes (14): SLCO4C1, CCL4, SPP1, CYP3A5, STEAP4, HSPB9, MT4, STEAP3, TNFSF15, PTGS2, PKD2, LBP, BATF3, IL6
Column: gkad210.nxml--Unnamed_10

Genes (14): CCL4, RGS5, STEAP4, SLCO4C1, IL6, TGM2, PTGS2, IL13RA2, RBP7, C1QTNF6, AQP3, KERA, BATF3, LBP
Column: gkad210.nxml--Unnamed_12

Genes (13): ACTC1, TBX5, GAP43, CYP3A5, TNNI1, RGS5, TNNT2, HOXD12, TNNI2, HOXD13, C1QTNF8, CYP24A1, MMP10
Column: gkad210.nxml--Unnamed_14

Paper: PMC10164575
